Paper: PMC4540202
Source: Rummagene, which extracts columns of genes from supplementary tables. Genes are given as human symbols even where the study used another organism, and not in the table's order.

Column: cddis2014370x2.xls-Sheet1-Table_S2_MEIS2-responsive_genes
Caption: Click here for additional data file
Genes (1104): NSG2 RALB ZMAT5 HORMAD1 CAMSAP2 AGPAT4 PRR13 EFHC1 LOX IMPG2 ISOC1 PDP1 SCAMP5 SC5D ABL1 RUMY4 NUDCD1 ORC6 S100A10 P4HTM TAS2R3 PLOD2 MCM10 CYP20A1 ZNF791 CEP41 LPCAT3 STK17B MYBL1 C18orf54 CPEB4 NEK7 ATP2B4 HYCC2 ASB3 ACTR10 MBOAT4 TSPYL2 FAM111B MPDU1 ZNF461 MSRB2 PDE3A BCAT2 FOXM1 OGA ADAM12 SPOCK1 KIFC1 ZDHHC16 MSS51 AARS1 ANXA4 POLR3D DIMT1 SLC41A3 BCL6 PSPH CAPNS1 TFPI2 IGFBP5 SLIT3 KDM4A ACSL4 HERPUD1 CPE SLC25A13 ARRDC4 TRIM52 PPARD TRIM23 PRIMA1 PIK3IP1 WBP1 HYKK PPP2R5B ZNF227 GALNT3 BASP1 RIOK3 CTSS TAS2R7 H1-5 TMEM245 MARCHF11 SPATA31G1 NEMP1 CDKL4 ERCC5 DIAPH1 SGTB MKI67 CDH2 PLEKHM3 NEIL3 MTHFD1L CHML SMYD5 ENG FAM117B KIF15 RPAP1 HOXD10 VAT1 PACS1 BTN1A1 ZNF264 CTSK POLA2 MEIS1 COX7A2 MOSPD2 SLITRK6 TMEM51 RCOR2 SLC41A2 BRD10 GARIN1B RAB3A ZNF286A ENOX2 SHISA3 DCN COA1 ABHD2 FAIM2 TFRC GAB2 DCAF6 ATP6V0A1 CPT1A ABAT WDHD1 GRK4 GABBR1 SORCS1 C4orf36 WDR76 CENPN SPC24 TAS2R9 RPH3A CSRP2 SCARA3 SYNPO2 SGK1 SGO1 SCD ADH5 THAP4 GMNN AP2M1 ZFTRAF1 TOM1L1 KLF9 STOM SUMF2 ZNF17 EXO1 CDCA7L NCAPG2 ARHGAP32 DYRK1B NARF ANKRD36B CIPC PNMA1 FAM151B CCNK CFAP20DC MRS2 NTAN1 FHDC1 SLC16A7 FREM1 PTGR2 TCP11L2 CLASP2 PLK4 RMI1 LMBR1L CFAP206 HTR1E GPR162 POM121C E2F5 ELOVL4 AHNAK2 CENPP CD276 CIZ1 CDH7 SLF1 ZNF474 TSPAN18 LTB4R CCDC167 MGP FANCL DDX25 FABP6 PJA2 KNTC1 PNRC1 KPNA6 FLACC1 ACTN4 ENTREP3 PRTFDC1 ANO6 NSF CBLL1 H2BC3 TRPA1 KCTD12 PEG10 COCH PGM2L1 SAMTOR TMEM216 TOX ALDH8A1 EZR CDC37L1 ALDH1L2 CENPU TMEM62 CYLD KLHL7 CHCHD7 C2orf66 CCDC62 MYH15 CALHM5 GARIN1A STMN2 RNF170 ZNF717 RNF103 CBLB ZNF778 PCNP PZP HSPA13 DENND11 SUCO LDHA DPYS CDON HTR2B SPDYA MMS22L DPF2 MOB3A ITGB3BP UNC80 EMP2 PHLDA1 CAB39L PCDH9 KIF4A WBP11 YPEL5 MIS18BP1 RANBP6 RASA4 BACC1 GNPNAT1 CDK15 TMEM161B KCTD21 GOLGA2 NTNG1 H3C7 CREBL2 IGLON5 PTPRR SLC9A9 PRIMPOL INVS TSPAN14 VRK1 CFAP69 ATP6V1A RNASEH2B ROCK1 SLC43A3 PHKA1 DTD2 ZC3HAV1L RNF26 TRMT61B WDR83OS GM2A BRMS1 MAPK8IP1 BLM DRD2 H3C2 TSPAN8 TMT1A CPEB3 MB21D2 SYNJ2BP CEP44 WDR17 MYBL2 PRR11 ATP1A3 DERL1 GATA4 ASH1L TTLL3 LIG4 CENPI GNA14 CENPE PGF KIF26B TTLL4 HAUS4 CCDC146 TPRG1L MSANTD4 TSHZ1 GRK5 RIGI DUSP3 POGLUT3 SESTD1 AOX1 MTFR1L CCDC33 CCNE2 CFAP68 METTL25B NF1 B3GNT5 EML2 CADM2 PCGF6 CLEC4A ZWILCH HHAT PHKG2 KIF5C H2AC14 TRIM69 NPM3 STRA6 RFX3 ATP11B SLC37A4 ST6GAL1 CHRNB4 TBC1D9 LAMB4 GINS2 LRRC8C MAP3K2 APPL1 IQCN TOPORS DEPDC4 MPP4 ZNF177 DUSP26 BTN3A2 TGM2 LRRC66 MAP3K13 GNG3 SIX4 OLFM3 TIMP2 GPR137C GEMIN6 SETD9 CLIP3 WDR47 TBCK H4C4 ATP6V1D CDK6 CCNL2 CDKN1B ORMDL3 NOVA1 NPL TSC22D1 TMEM38A PRUNE2 TIMELESS GFPT1 ATP5MF MCUB RND3 CNTFR ADAMTS19 DROSHA TAF12 CMYA5 UTP20 ATOSA GATA2 NPRL3 SLC7A11 HIPK3 SCML1 FANCD2 EFNB2 CNKSR3 CYB5D1 TMEM81 KHDRBS3 PGBD2 TOGARAM1 WASF2 POPDC3 GET4 CYP3A5 ZNF699 MINDY2 CADPS TTYH3 CARNMT1 TMEM119 POLN UBE2S PTPRK H2BC14 PELI2 IFNGR2 SETD7 SRRM1 YAE1 SULT1C4 ZNF695 DDX11 MBD5 ADAM15 POR IK HSD17B12 CD44 CTSV EXOC8 TMEM214 BCL2L14 ZDHHC20 CPNE1 LDB2 TMEM154 CHIC1 RGS2 PTCD2 ZNF597 EMC8 MMP15 CENPF JPH1 BPNT2 AGA YDJC SLC29A1 CNTNAP5 NEDD1 CLCC1 SNRPN SLCO4C1 DSEL BAG6 KDM5B COQ10B RORB NCDN TMEM9B DUSP10 RAB30 LRRTM2 NMU NUDT12 ADCYAP1R1 CCP110 BHLHE41 CCDC80 ANKRD42 PPM1K RRM2B TGOLN2 LDHAL6A TEX12 OR4F16 MAN2B2 RIOX2 TYMS AKTIP NUP210 LIN28B DNAAF11 HS3ST2 RIIAD1 ANKRD7 FRMD6 MLH3 SYNE2 TRIM25 EHD2 PDXK MCFD2 POLD3 MAP6 GJC1 HAUS1 PDGFRA DONSON NCEH1 DNAH14 FBN1 DARS2 LMBRD1 SEMA6D SHTN1 CSPG4 CCDC34 ADAM32 ACADSB DPYSL3 SLC1A5 STOML2 UQCRFS1 HPCAL1 RFK NEK11 SLC35D4 NSDHL CCDC150 MTHFD1 VWA5A ITGA9 ERMP1 NOSTRIN IL17RD NEMP2 H3C12 SRD5A3 CEP55 CLMP MARK2 CDC45 ITGB5 ZNF300 DENND1A DNAJB9 BGN SEMA3C PCLO ZNF174 CREBRF ZNF432 PARM1 CXADR TP53INP1 E2F7 RPL27A ZNF362 MYB GFRA2 SGSM1 TFDP1 ECI2 EDEM3 NSMCE4A QSOX1 GAL HGF MCF2L2 APLNR PPP4R3B SYT11 CNTN1 RCL1 KICS2 SLC27A6 RERG TMEM106C DKK1 BMI1 PFN2 THAP1 DYNC1I1 BNC2 MDC1 GCM1 H1-6 TRIM5 RAD51B ZNF654 PNPLA6 CPSF6 SPRYD3 PLP2 SELENOW ARL6IP5 KCNRG TBC1D1 NUCB2 VANGL1 RGS5 ZMAT1 CHAF1B FAM222A LSMEM1 EFNA4 MPV17L SLC18A2 GLMP RFTN1 CENPK FKBP4 TRANK1 FHIT IAH1 PRIM1 MMP2 RAD23A POMGNT1 HSD17B7 PPEF1 NHERF1 TMEM109 PRXL2C ANAPC1 SLC25A12 KIDINS220 PRRC2A ZC3H18 LRRCC1 MORC3 DENND5B MRPL9 NME5 DTL JMY HSD17B6 GNS LAMP5 TMEM108 HNRNPUL1 SLC12A8 PIR EFR3A CHRNB2 ZNF841 SMARCD3 ZNF587 SEC24D DHTKD1 HOXD4 FAM8A1 HIRIP3 ELMOD2 EMP3 MECOM CMBL TNRC6C SLC10A5 H2AC4 HPDL GBP4 VIM PEX12 GNG11 NASP CERS3 SECISBP2L CRYBG3 CSRP1 NDRG4 TLE1 PRELID3B FIRRM CCDC186 AOC2 FABP3 C5 TMEM167B CSAD P4HA2 MORC2 TAS2R8 CENPH KIAA0319L MSTN CNN2 MCCC2 ZNF211 ADAMTS9 DERA DGKI BRWD1 STAT2 SIMC1 FNTB LRRC34 SERINC3 TEAD2 RAMP2 FUCA2 ZBTB5 APOBEC3D PDK2 DPH5 MBNL2 ADGRG2 DYM GDNF RAB21 LSM11 EMC7 PAK3 C6orf163 ACACA SCYL2 TENT4B RNF6 SPATS2L REEP3 HCFC2 RNF11 KLHL28 YPEL2 MAST4 ZNF708 CYREN INSIG1 SUOX WBP2 SESN3 EAPP SYNJ1 SUPT16H BABAM2 CEP15 ZNF586 TICRR LRP1B DLG2 TLCD1 ELAPOR1 FLVCR1 C7 ZNF850 TAS2R10 C1D TMEM130 ARL2 GAP43 ZNF20 ZNF585B DNAJC27 RPL15 MNS1 DNAH11 WDR37 C11orf24 ITPRIPL1 SHC1 KCNAB1 LBH APOC1 BRCA2 KBTBD8 MCF2 SLC2A3 RARG MAP2K6 TNNT2 POFUT2 JAK2 UBQLN4 PRDM1 MELK REC8 DNAJB4 C14orf93 HACE1 GALM ZNF491 KLHL24 FAM163B NR1D2 TAF1 SLC35A4 CDK2 GET3 CLSPN VASH2 MFSD6 WIPF1 SERINC1 ABCA12 GSDMB RFC4 NRM NEXN FGL1 MAPDA IQCB1 FRMD3 TNIK KPNA5 ARRDC3 MFAP4 ARHGAP42 RDM1 TMEM67 AS3MT KCNIP4 CEMIP2 CLSTN3 YIPF7 ODF2L SMPD1 APLP1 CDC23 ATP5F1C MDGA2 CDIN1 PEMT BCAP31 UNG TAF13 GNPDA1 NPY HERC3 SERPINH1 HEATR5A ATP6AP1 STRADB PLEKHA3 QNG1 DYNC2H1 MSH5 AFAP1 DNTTIP1 ANKS1B TRIP13 SKA3 IL20RB PAK1 DAG1 CACNG4 DAPK1 GBP2 TSPYL1 GSTM2 MLLT1 TAS2R5 CD200R1 LRPAP1 PLGRKT TAF6 PARP8 WASF1 KDM7A RRM2 SPAG16 BAZ2B GULP1 PCDHB5 MIA3 POLR2D BCKDHA CGAS MIF4GD CHRM3 ARAF RSPH4A CHST5 ZRANB3 MCM8 RPS6KL1 GABRR2 ARID4A POLE2 HDAC9 ENY2 TERF2IP YBEY KDM4D FMNL2 CNGB1 POLA1 TM2D3 HSPH1 MPND RAB40B TOP2A MBNL3 ZFP36L2 PGAP1 SYTL2 FANCI CLSTN2 SAMD4B PARP11 TAGLN3 TMF1 TOLLIP LANCL2 ZBTB41 TNFSF13B PM20D2 STAC FAM114A1 NKAIN1 PCLAF KDELR3 TUBB3 CD46 TRAPPC1 BEGAIN APOBEC3B CUBN PTGER2 NETO2 ROPN1L RPS6KA5 JPT1 NAE1 GSTA4 PALMD HTATIP2 SHOX2 LRP12 ZBTB20 ZNF43 IKZF4 NAP1L3 ACOT12 C17orf75 PRDM5 SDC1 CDK14 BET1 PIGS SRSF12 RXYLT1 RIBC2 OAS1 TMED6 SLC18A3 TOMM20L MMACHC CDCA7 TMEM116 LMAN1 TMEM254 APOBEC3C PLCXD3 SLC7A5 GABRG2 RAB4B TBC1D12 NSMCE1 UBE2W UHMK1 TAS2R4 EME1 ALDH18A1 POPDC1 KAT2B MCM3 CREB1 TMEM236 IGFBP3 SBK1 URM1 ZFPM2 PIGW CUL4B BNIPL POPDC2 CDC42EP3 ELP3 BRCA1 PPP2R2B C20orf96 SLC9A6 TPTE2 GCNA COX16 ZNF493 BRWD3 VWA3A CDH11 GDF9 WNT2B CAMK4 LUM RBBP4 ESPL1 PDE8B NAV2 SSR1 ZNF610 FBXO5 SENP7 PHEX SMC6 DSN1 ALG8 RTL1 SELENON CPNE2 SLC23A2 STPG4 GCFC2 WASHC3 TOR1AIP2 SMCO4 METAP1D ZNF596 STAT1 ZDHHC11 AZGP1 PRSS12 STAR CDC7 SMARCA2 ANXA2 EDEM2 DNA2 PRKAB2 AVIL OIP5 HRH4 DAAM1 N4BP2 AKAP9 LPAR1 NIPSNAP3A ATP6V1B1 TYW3 PKMYT1 ANO10 OAT LGR5 ZNF721 IMPDH2 ELK3 CLDN12 OR2L8 ANKRD31 DBP ANKRD62 STAT3 DUT CCDC47 ADAMTS7 BRIP1 TGFB2 ZNF121 PLIN2 LRRC39 MAGI2 SCAF4 CHEK2 ATP6V0E1 RMND5A DDX60L PCMTD1 TPGS2 ZSCAN32 BDH2 LYST VPS26A PGAM2 MAPK10 PCDHB1 CHRM2 TBC1D2 CMKLR1 DIAPH3 NFAT5 STMN4 ARL9 FTL SLC35F2 TRAPPC3 TRIM37 ACOX1 RHNO1 YOD1 IPMK DCLRE1A CMTM7 UHRF1 FAT1 TMEM45A POM121 MXD1 OSBPL3
